Paper: PMC11084310
Source: Rummagene, which extracts columns of genes from supplementary tables. Genes are given as human symbols even where the study used another organism, and not in the table's order.

Column: ijms-25-04786.nxml-Table_3-Gene
Genes (5): CASP9, BCL2L2, CASP3, BCL2, BCL2L1
